Paper: PMC11480398
Source: Rummagene, which extracts columns of genes from supplementary tables. Genes are given as human symbols even where the study used another organism, and not in the table's order.

Column: 41467_2024_53109_MOESM4_ESM.xlsx-Figure_4A-Patient_ID; 41467_2024_53109_MOESM4_ESM.xlsx-Figure_4B-ID
Genes (82): ADA ADGRG1 ANGPT1 ANGPT2 ARG1 CA9 CCL13 CCL17 CCL19 CCL2 CCL20 CCL23 CCL3 CCL4 CCL7 CCL8 CD244 CD27 CD274 CD28 CD4 CD40 CD40LG CD5 CD70 CD83 CD8A CRTAM CSF1 CX3CL1 CXCL1 CXCL10 CXCL11 CXCL12 CXCL13 CXCL5 CXCL8 CXCL9 DCN EGF FASLG FGF2 GZMA GZMB GZMH HGF HMOX1 ICOSLG IFNG IL10 IL12RB1 IL13 IL15 IL18 IL2 IL33 IL4 IL5 IL6 IL7 KIR3DL1 KLRD1 LAG3 LAMP3 MMP12 MMP7 NCR1 NOS3 PDCD1 PDCD1LG2 PGF PTN TEK TNF TNFRSF12A TNFRSF21 TNFRSF4 TNFRSF9 TNFSF10 TNFSF12 TNFSF14 VEGFA

Column: 41467_2024_53109_MOESM4_ESM.xlsx-Figure_4C-ID
Genes (11): ANGPT1 CCL20 CD274 CD4 CSF1 CXCL1 CXCL5 CXCL8 IL6 MMP7 PTN

Column: 41467_2024_53109_MOESM4_ESM.xlsx-Figure_5A-2-gene
Genes (12): ANGPT2 CCL20 CD274 CD4 CSF1 CXCL1 CXCL5 CXCL8 IL6 MMP7 MUC16 PTN
